Paper: PMC12413850
Source: Rummagene, which extracts columns of genes from supplementary tables. Genes are given as human symbols even where the study used another organism, and not in the table's order.

Column: dddt-19-7603.nxml-Table_4-Abbreviation
Genes (20): CASP3, CAT, CCND1, CXCL8, ESR1, FOS, IL10, IL4, IL6, MAPK14, MAPK8, MMP2, MMP9, NFKBIA, PPARG, PTGS2, SETD2, TNF, TP53, VEGFA
